Paper: PMC4072725
Gene lists read by software from the paper's tables and supplementary files (Rummagene). Names were converted to human gene symbols, whatever the organism studied; row order is not kept.

Column: pone.0101184.s001.xlsx-Sheet1-CC
Caption: and were excluded. A total of 577 MRSA isolates were included in this study (**Table S1**)  The detailed information of 577 methicillin-resistant Staphylococcus aureus blood isolates collected from six major hospitals in Taiwan in 2010.(XLSX)  Click here for additional data file
Genes (8): RPS20, HTR1E, RPS27, RPS25, RPS26, FAU, RPS23, RPS28

Column: pone.0101184.s001.xlsx-Sheet1-E
Genes (6): RPS26, FAU, RPS27, RPS29, RPS28, RPS24

Column: pone.0101184.s001.xlsx-Sheet1-SXT
Genes (10): RPS25, RPS24, RPS28, RPS20, RPS23, HTR1E, RPS26, FAU, RPS27, RPS29

Column: pone.0101184.s001.xlsx-Sheet1-TEC
Genes (6): RPS18, RPS19, RPS20, RPS21, RPS16, RPS17

Column: pone.0101184.s001.xlsx-Sheet1-D
Genes (16): GPR17, RPS23, RPS29, RPS19, RPS16, RPS17, HTR1E, RPS21, RPS26, RPS28, FAU, RPS24, RPS25, RPS27, RPS20, RPS18
